Gene lists read by software from the paper's tables and supplementary files (Rummagene). Names were converted to human gene symbols, whatever the organism studied; row order is not kept.

Genes (11): C7 PLAC8 C2 C9 BBS9 SUPT20H C3 C12orf57 C5 C6 C4A
Column: spectrum.00169-25-s0005.xlsx-TBprofiler-DB-Unnamed_5

Paper: PMC12323342
